Paper: PMC4007103
Source: Rummagene, which extracts columns of genes from supplementary tables. Genes are given as human symbols even where the study used another organism, and not in the table's order.

Column: els033.nxml--Protein
Caption: hairpin [16]. Precursor hairpins are further cleaved in the cytoplasm by DCR-1 and LOQS (**Table 2**)  Drosophila melanogaster loci encoding for enzymes involved in small RNA biogenesisDCR-1DCR-2LOQSR2D2DROSHAPASHAAGO1AGO2AGO3AUBPIWI
Genes (6): AGO1, AGO2, AGO3, DROSHA, PIWIL1, TARBP2
